Gene lists read by software from the paper's tables and supplementary files (Rummagene). Names were converted to human gene symbols, whatever the organism studied; row order is not kept.

Genes (6): BMP6 CKAP4 FCAR NONO PLEKHO1 RNF4
Column: fmed-12-1521827.nxml-Table_3-Gene_symbol

Paper: PMC12259559
